Paper: PMC11465508 (part 2 of 2)
Gene lists read by software from the paper's tables and supplementary files (Rummagene). Names were converted to human gene symbols, whatever the organism studied; row order is not kept.

Column: 13040_2024_394_MOESM7_ESM.xlsx-Eczema-Disgenet
Genes (823): ABCB1 ABCB6 ABCG2 ABO ACKR1 ACTL9 ACVRL1 ADA ADAD1 ADAM10 ADAM11 ADAM17 ADAM33 ADAMTS2 ADM ADSS2 AGXT AHI1 AHR AHSA1 AIMP2 AKR1C3 AKT1 ALB ALCAM ALDH1A1 ALDH7A1 ALOX12B ALOX15 AMBP AMELX ANAPC1 ANGPT2 ANKRD16 ANO3 ANOS1 ANXA1 ANXA6 APOC1 AQP3 ARHGAP15 ARHGEF2 ARHGEF40 ARHGEF5 ARID1B ARMH1 ARRDC1 ARTN ASTN1 ATXN2 AUTS2 AZGP1 BACH1 BACH2 BATF3 BCL11B BCL2 BCL2A1 BCL3 BDNF BLMH BLTP1 BMX BNC2 C1QL1 CA2 CABIN1 CAMP CARD11 CARD14 CASP1 CASP14 CASP8 CASR CAVIN1 CCDC80 CCDC88B CCL1 CCL11 CCL13 CCL17 CCL18 CCL2 CCL20 CCL22 CCL23 CCL26 CCL27 CCL3 CCL4 CCL5 CCL7 CCL8 CCR10 CCR2 CCR3 CCR4 CCR6 CCR8 CD14 CD163 CD1A CD1C CD207 CD247 CD28 CD3G CD40 CD48 CD55 CD59 CD68 CD80 CD86 CDH1 CDKAL1 CERS3 CERS4 CFHR4 CHD8 CHGA CHI3L1 CHRNA4 CHST3 CKAP4 CKLF CLDN1 CLDN23 CLDN3 CLDN4 CLDN7 CLDN8 CLEC10A CLEC16A CLEC7A CLOCK CMA1 CNGB1 COL15A1 COL1A1 COL5A1 COL5A2 COL5A3 COL6A2 COL6A3 COL6A5 COL6A6 COLQ CRABP2 CRH CRHR1 CRISPLD2 CRK CRNN CRP CSF1 CSF2 CST6 CSTA CTLA4 CTRL CTSE CTSH CTSV CUX1 CX3CL1 CX3CR1 CXCL1 CXCL10 CXCL13 CXCL17 CXCL2 CXCL8 CXCL9 CXCR2 CXCR3 CXCR4 CYBA CYBB CYBC1 CYP24A1 CYP27A1 CYP27B1 CYP2D6 CYP2R1 CYSLTR1 D2HGDH DDX41 DEFB1 DEFB103A DEFB103B DEFB4A DEFB4B DESI1 DHCR7 DIAPH1 DLGAP1 DNAJC21 DNM1L DNMT1 DNMT3A DOCK8 DPP4 DSC1 DSG1 DUSP1 EBI3 EBNA1BP2 EDA EDAR EDARADD EDN1 EFHC1 EFHD2 EFL1 EGF EGFR EGR2 ELOVL3 ELOVL6 EMCN EMSY ENG ENO1 EPAS1 EPHB2 ERAP1 ERAP2 ERBB2 ERCC2 ERCC3 ESRRB ETS1 EVI5 EXOC6B EYA2 F2RL1 F3 FA2H FADS1 FADS2 FAF2 FAP FAR1 FAR2 FAS FASLG FCER1A FCER1G FCER2 FECH FEV FGD2 FGF12 FIP1L1 FLAD1 FLG FLG2 FLI1 FLNB FLT4 FLVCR1 FN1 FOS FOSB FOSL2 FOXO1 FOXP3 FOXQ1 FUT2 GABPA GATA3 GEM GGNBP2 GINS1 GLB1 GLI2 GNA11 GNAQ GNE GORASP1 GPT GRAP2 GRP GSAP GSDMA GSTK1 GSTM1 GSTP1 GSTT1 GTF2E2 GTF2H5 GZMB HAS3 HAVCR1 HAVCR2 HCLS1 HDAC4 HLA-C HLA-DOA HLA-DQA1 HLA-DQB1 HLA-DRB1 HMGB1 HNMT HPGD HPGDS HRH4 HRNR HSD11B1 HSPA4 ICAM1 ICAM5 ICOS ICOSLG IDO1 IFITM2 IFNA1 IFNA13 IFNG IFNGR1 IKZF2 IL10 IL10RB IL12A IL12B IL12RB1 IL12RB2 IL13 IL13RA1 IL13RA2 IL15 IL15RA IL16 IL17A IL17B IL17C IL17D IL18 IL18BP IL18R1 IL19 IL1A IL1B IL1RN IL2 IL20 IL21 IL21R IL22 IL23A IL23R IL25 IL26 IL27 IL2RA IL2RB IL31 IL31RA IL32 IL33 IL33R IL36G IL37 IL4 IL4R IL5 IL5RA IL6 IL6R IL6ST IL7 IL7R IL9 IL9R INPP5D IQGAP1 IRAK2 IRAK3 IRF2 ISG20 ITGAM ITK ITLN1 ITPR3 IVL JAK1 JAK2 JAK3 JAZF1 JCHAIN JUN JUNB JUND KANSL1 KDF1 KHSRP KIDINS220 KIF3A KIR2DS1 KIR3DL1 KLK1 KLK11 KLK5 KLK6 KLK7 KPRP KRT1 KRT10 KRT14 KRT16 KRT17 KRT20 KRT9 KYNU LANCL1 LATS1 LBR LCE3B LCE3C LCLAT1 LCN2 LELP1 LGALS1 LIG4 LILRA6 LINC02210-CRHR1 LOC102723971 LPP LRPPRC LRRC32 LRRC43 LTA LTB LTB4R LTF LXN MAOB MAPK1 MAPK14 MAPK8 MARCHF3 MARCO MAS1 MBL2 MBP MBTPS2 MCC MCUB MGLL MIF MIPEP MLF2 MME MMP9 MPLKIP MPO MRC1 MS4A1 MS4A2 MSC MSMB MSN MT-CO1 MT-CO2 MTHFD1 MTHFR MTOR MUC15 MUSK MYC MYD88 MYDGF MYSM1 NAAA NAP1L2 NAT9 NCF1 NCF2 NCF4 NELL2 NEUROD1 NFATC2 NFE2L2 NFKB1 NGF NHERF1 NLRP1 NLRP10 NLRP3 NOD2 NOS1 NOS2 NOS3 NOTCH1 NOTCH2 NPL NPM1 NPNT NPSR1 NPTN NR0B2 NR1I2 NR3C1 NRP1 NRROS NSMCE3 NSUN2 NTF4 NTRK1 NTS NTSR1 NXF1 OAS2 OGA OPRM1 ORAI1 ORM1 OSM OTUD7B OTULINL OVOL1 PACC1 PAEP PAH PCCA PCCB PCDH1 PCSK7 PDC PDE4A PDE4B PDE4D PDE7A PDLIM7 PDYN PDZK1 PDZK1IP1 PF4 PFDN4 PGD PGM3 PHF11 PHF19 PHGDH PI3 PIAS1 PIGX PIK3R1 PITPNM2 PKP2 PLA2G1B PLA2G2E PLA2G4D PLA2G7 PLB1 PLCB3 PLCL1 PLD3 PLG PLXNB2 PLXNC1 POLDIP2 POLE POLG POLI POMC POSTN PPARA PPARG PPBP PPCDC PRDM16 PRKRA PRPF40A PRR5L PRSS3 PSEN2 PSENEN PSIP1 PSMD7 PTGDR PTGDR2 PTGDS PTGS2 PTH PTPN22 PTPN6 PTPRC PTPRD PTPRK QPCT RAB31 RABEPK RAC1 RAD50 RAD51B RAI1 RAPSN RASA1 RBM45 RBP2 RBPJ REL RELA RERE RETN RGCC RHCE RIT1 RMI2 RNASE2 RNASE3 RNASE7 RNF113A RNF19A RORA ROS1 RPE65 RPS20 RPSA RPTN RTEL1 RTTN RUNX1 RUNX3 S100A1 S100A11 S100A7 S100A8 S100A9 S100B SAA1 SAA2 SARDH SATB1 SBDS SBSN SCGB1A1 SEA SEC14L2 SELE SELENOS SELP SEMA4A SERPINA1 SERPINB3 SERPINB4 SESTD1 SETBP1 SGF29 SGSM3 SH2B1 SHARPIN SIGLEC7 SIK1 SIK3 SIRT1 SLAMF1 SLC15A2 SLC26A3 SLC27A4 SLC2A2 SLC30A2 SLC35D1 SLC35G1 SLC39A8 SLC52A1 SLC6A15 SLC6A4 SLCO2A1 SLCO6A1 SLURP1 SMAD3 SMAD4 SMAD7 SMARCA2 SMG6 SMIM10L2A SMIM10L2B SOAT1 SOCS1 SOCS3 SOCS5 SOD3 SOSTDC1 SOX9 SP1 SPINK5 SPINK6 SPINK7 SPPL3 SPRR1A SPRR2B SPRR2E SPRR3 SRD5A3 SRL SRP54 SRR STAT1 STAT2 STAT3 STAT4 STAT5A STAT5B STAT6 STS SUFU SUOX SYK SYT1 TAC1 TACR1 TAP1 TAP2 TASOR TBC1D4 TBCA TBX21 TBXA2R TCF3 TCN1 TEF TESPA1 TFIP11 TGFA TGFB1 TGFB2 TGFBR1 TGM1 TGM3 TGM5 TIMD4 TIMELESS TLCD3B TLR1 TLR2 TLR3 TLR4 TLR5 TLR6 TLR9 TMEM232 TMEM79 TMTC2 TNC TNF TNFAIP3 TNFAIP8 TNFRSF11A TNFRSF12A TNFRSF14 TNFRSF18 TNFRSF1A TNFRSF1B TNFRSF4 TNFRSF8 TNFSF12 TNFSF12-TNFSF13 TNFSF14 TNFSF15 TNFSF4 TNFSF8 TNIP1 TOX TP53 TP63 TPI1 TPT1 TRAF6 TRAT1 TREM1 TRIM32 TRPA1 TRPM1 TRPM8 TRPV1 TRPV3 TSLIG2 TSLP TTC28 TUBB4B TWIST1 TYK2 TYR UBA5 UBASH3A UBASH3B UBD UBE2E2 UGT1A9 UNC80 USO1 UVRAG VAMP3 VAMP8 VCAM1 VDR VEGFA VEGFC VIP VIPR2 VSTM1 WAS WASL WDPCP WDR26 WIPF1 WNK1 XPR1 YWHAE YWHAZ ZAP70 ZBTB38 ZBTB46 ZBTB7B ZDHHC12 ZDHHC13 ZNF217 ZNF365 ZNF652 ZNF800

Column: 13040_2024_394_MOESM7_ESM.xlsx-IBS-Disgenet
Genes (392): ABCB1 ABCC4 ACAD8 ACE ACHE ACKR3 ACSBG1 ADA ADCY1 ADIPOQ ADORA2A ADORA2B ADRA1A ADRA2A ADRA2B AFG2A AGA AGER AHSG AIF1 AKAP13 AKR1B1 ALCAM ANK1 ANO1 APLN APOL2 AQP1 AQP3 AQP6 AQP8 ARSA ATG16L1 BCL2 BCLAF1 BDNF BEST1 BIRC2 BRS3 C1QL1 C3 CAD CADM1 CALCA CALCR CAMP CASP3 CASR CAT CBLIF CBS CCK CCL11 CCL16 CCR9 CD14 CD68 CD80 CDAN1 CDC42 CDH1 CDKN3 CEACAM6 CELA3A CFL1 CFP CGA CHGA CHRNA5 CLCN5 CLDN1 CLDN2 CLDN7 CLEC11A CNR1 CNR2 COL18A1 COMT COPE CRH CRHBP CRHR1 CRHR2 CRP CSF2RA CT83 CTSB CTSL CTSS CX3CR1 CXCL11 CXCL12 CXCL8 CXCR3 CXCR4 CXCR6 CYP2B6 CYP4F3 DECR1 DKK1 DLG5 DMBT1 DMD EBI3 EDNRA EGR1 EHMT1 ENDOU EPHB2 ESR1 ESR2 ETFA EXOSC6 EZR F2 F2R F2RL1 F2RL3 FAAH FABP4 FAP FATE1 FCRL3 FDXR FGF19 FGFR4 FLVCR1 FOXP3 FUS FYN FZD4 GATA3 GCG GDE1 GDNF GFRA3 GHSR GJA1 GJB2 GLB1 GLI1 GLP1R GLUL GNB3 GNRH1 GORASP1 GOT2 GPBAR1 GPR151 GPR42 GPRC6A GRIA1 GRIN2A GRIN2B GRM7 GSDMB GUCY2C HAVCR2 HDAC4 HGD HIF1A HLA-B HLA-DRB1 HMGB1 HP HSD11B1 HSD11B2 HSPA14 HSPD1 HTR1B HTR2A HTR2B HTR3A HTR3E HTR4 HTR7 IFNG IKBKG IL10 IL13 IL17A IL18 IL18R1 IL1A IL1B IL1RN IL2 IL23A IL23R IL2RA IL34 IL4 IL6 IL9 ING1 IRGM ISG20 ITGAX ITM2B KALRN KCNQ4 KCNQ5 KIF22 KIR2DL5A KIR2DL5B KIR2DS1 KIR2DS5 KIR3DS1 KIT KITLG KLB KRT20 KRT8 LANCL2 LCN2 LCT LGR6 LINC02210-CRHR1 LPAR2 LPAR3 LRP5 LTO1 MAGEC2 MAGI2 MAP1LC3B MAST3 MBL2 MCM6 MIF MLH1 MLXIPL MME MMP2 MMP9 MOK MOS MPO MRGPRX1 MRGPRX2 MRGPRX3 MRGPRX4 MS4A1 MSI1 MST1 MT-CO2 MTHFR MUC1 MYLK MYLK2 MYLK3 NAPSA NCF2 NELL1 NEUROG3 NFKBIA NGF NHERF1 NKX2-3 NLRP3 NLRP6 NLRX1 NMS NOD2 NOS1 NOS2 NOS3 NPR3 NPY NR1I2 NR3C1 NSFL1C NUDT15 NXPH1 OCLN OPN1SW OPRK1 OR2AG1 OXER1 OXT OXTR P2RY1 P2RY2 PACC1 PDIA3 PELI1 PEPD PER2 PIEZO2 PIK3CA PIK3CB PIK3CD PIK3CG PKM PLEK PLK2 POMC PON1 PRDM6 PRDX1 PRKCD PROK2 PRSS1 PRSS3 PRTN3 PTGS2 PTPN2 PTPN22 PYY RAC2 RAN RARRES2 RBM45 RELA REM1 RET RNF183 RPSA RUNX3 S100A10 S100A8 S100A9 SCG3 SCN5A SCT SERPINA1 SETD2 SI SIRPA SIRT1 SLC11A1 SLC25A3 SLC26A2 SLC52A1 SLC52A2 SLC5A7 SLC6A2 SLC6A4 SLC9A1 SNRPB SOD1 SST SSTR4 SSX2IP ST14 STAT6 STH SUMF2 SYNM SYT1 TAC1 TBC1D9 TBX21 TBXAS1 TESK1 TFF3 TFRC TG TGFB1 TGFBR2 TH THOP1 TLR2 TLR4 TLR5 TLR9 TNF TNFRSF17 TNFRSF1B TNFRSF25 TNFSF13B TNFSF15 TPH1 TPH2 TPMT TPSAB1 TRAF3IP2 TREM1 TRPA1 TRPV1 TRPV4 TST TUG1 UBD VCL VEGFA VIP WNK1 WNT1 XBP1 XDH XIAP ZGLP1

Column: 13040_2024_394_MOESM7_ESM.xlsx-Multiple_Sclerosis-Disgenet
Genes (1612): A2M AADAC ABCA1 ABCA7 ABCB1 ABCC8 ABCG4 ABHD6 ABL1 ABO ACAD8 ACE ACE2 ACHE ACKR1 ACKR2 ACKR3 ACO2 ACOT13 ACOT7 ACTB ACTBL2 ACTG1 ACTG2 ADA ADAD1 ADAM17 ADAMTS1 ADAMTS13 ADAMTS14 ADAMTS3 ADAMTS4 ADCYAP1 ADGRA2 ADGRG1 ADGRG6 ADIPOQ ADM ADNP ADRA1A ADRA2B ADRB2 ADRM1 AFF3 AFP AGA AGAP2 AGBL2 AGER AGO2 AGT AGTR1 AHI1 AHR AHRR AHSA1 AHSG AICDA AIF1 AIM2 AIMP2 AIRE AK5 AKR1B1 AKT1 ALB ALCAM ALKBH1 ALOX15 ALOX5 AMACR AMBRA1 AMH AMIGO2 AMT ANGPT2 ANGPTL4 ANKFN1 ANKRD55 ANO2 ANP32B ANPEP ANTXR2 ANXA1 ANXA2 ANXA5 AOC3 APC APCDD1 APLN APOA1 APOC1 APOC2 APOD APOE APP APRT AQP4 AR ARCN1 ARG1 ARG2 ARHGAP24 ARHGAP31 ARHGEF10 ARHGEF2 ARHGEF5 ARMH1 ARNT2 ARSA ARSF ASAP2 ASCC2 ASCL2 ASF1B ASIC1 ASIC2 ASMT ASPNAT ATF3 ATF4 ATF7IP ATG12 ATG16L1 ATG16L2 ATG5 ATM ATN1 ATP2B2 ATP6AP2 ATXN2 ATXN2L ATXN7 AXL B2M B3GAT1 B4GALT6 BACE1 BACH2 BAG3 BAG4 BAG6 BANK1 BATF BAX BCAP31 BCHE BCL10 BCL2 BCL2L1 BCL3 BCR BDKRB1 BDNF BGLAP BIRC2 BIRC3 BLK BLTP1 BMAL1 BMP1 BMP2 BMP4 BMP5 BMP7 BMPR2 BRCA1 BRCA2 BRD10 BRD2 BRS3 BSG BSN BST2 BTG1 BTK BTLA BTNL2 BUB1B C1D C1QA C1QTNF3 C1QTNF6 C1QTNF9 C1orf141 C2 C3 C3AR1 C9orf72 CA12 CA13 CA2 CACNA1H CALM1 CALM2 CALM3 CAMKMT CANX CARD11 CARD16 CARTPT CASP1 CASP3 CASP8 CASP9 CAST CAT CAV1 CBLB CBLIF CCDC134 CCL1 CCL11 CCL13 CCL15 CCL17 CCL18 CCL19 CCL2 CCL20 CCL21 CCL22 CCL26 CCL27 CCL3 CCL4 CCL5 CCL7 CCL8 CCN3 CCND1 CCR1 CCR2 CCR3 CCR4 CCR5 CCR6 CCR7 CCR8 CCR9 CD14 CD163 CD177 CD19 CD1A CD1B CD1D CD1E CD200 CD200R1 CD226 CD24 CD27 CD274 CD276 CD28 CD300LF CD34 CD38 CD4 CD40 CD40LG CD44 CD46 CD47 CD48 CD52 CD58 CD6 CD68 CD69 CD74 CD80 CD83 CD86 CD8A CDC37 CDCP1 CDH1 CDH17 CDH3 CDK2AP1 CDKAL1 CDKN1C CDKN2A CDKN2D CDR2 CDSN CDX2 CEACAM1 CEACAM3 CEACAM5 CEACAM7 CELF1 CEMIP CENPO CEP43 CERS2 CERS6 CETN1 CFB CFH CFP CH25H CHAF1A CHAT CHGA CHGB CHI3L1 CHIT1 CIC CIITA CISH CKLF CLDN11 CLDN12 CLDN3 CLDN5 CLEC11A CLEC12A CLEC16A CLEC4D CLEC4E CLIC1 CLOCK CLSTN2 CLU CMKLR1 CNN3 CNP CNR1 CNR2 CNTF CNTN1 CNTNAP1 CNTNAP2 COL11A2 COL17A1 COL2A1 COLEC12 COMT COP1 COX5A COX8A CP CPB1 CPOX CPT1A CR2 CREB1 CRHR1 CRK CRLF2 CRP CRTAP CRTC2 CRYAB CRYGC CRYGD CRYZ CSF1R CSF2 CSF3 CSGALNACT1 CSGALNACT2 CSMD1 CSN2 CSN3 CST3 CST7 CSTF2 CTLA4 CTNNA3 CTNNB1 CTR9 CTSE CTSH CTSZ CUX1 CUX2 CX3CL1 CX3CR1 CXCL1 CXCL10 CXCL11 CXCL12 CXCL13 CXCL16 CXCL2 CXCL5 CXCL8 CXCL9 CXCR1 CXCR2 CXCR3 CXCR4 CXCR5 CXCR6 CYBB CYP17A1 CYP1B1 CYP21A2 CYP24A1 CYP27A1 CYP27B1 CYP2B6 CYP2C19 CYP2C9 CYP2D6 CYP2R1 CYP3A4 CYP46A1 CYP7A1 CYP7B1 CYTIP DARS2 DAXX DBP DCN DCTN1 DDAH1 DDIT3 DDIT4 DDR1 DDT DDX39B DECR1 DEFB103A DEFB103B DESI2 DEXI DGCR8 DHCR24 DHCR7 DHODH DHRS11 DHX16 DHX40 DHX58 DKKL1 DLD DLG5 DLK1 DLL1 DLL4 DMTN DNAJC5 DNALI1 DNASE1 DNM1L DNTT DOCK11 DOCK8 DPP4 DPP6 DPYSL2 DRC4 DRD2 DSG2 DSPP DST DUSP15 DYSF EBF1 EBI3 EBNA1BP2 EDIL3 EDN1 EDNRA EDNRB EEF1AKMT3 EGF EGFL7 EGFR EGR1 EHD1 EHMT2 EIF2AK1 EIF2AK2 EIF2AK3 EIF2B1 EIF2B2 EIF2B4 EIF2B5 EIF2S2 EIF4EBP2 ELAVL2 ELL3 ELMO1 ELP1 ENO1 ENPP2 ENTPD1 EOMES EP400 EPAS1 EPHA4 EPHB2 EPO EPS15L1 ERAP1 ERBB3 ERCC5 ERG ERMN ERN1 ERV3-1 ERVFRD-1 ERVW-1 ESR1 ESR2 ETFA ETS1 EVI2A EVI5 EZH2 F10 F2R F2RL1 F9 FABP4 FABP7 FAM107A FAM167A FAM20C FANCC FANCD2 FANCG FAS FASLG FBXW4 FCGR1A FCGR3A FCGR3B FCGRT FCRL1 FCRL3 FDXR FES FGF1 FGF23 FGFR1 FH FHL5 FKBP6 FLNA FLNB FLOT1 FMR1 FN1 FNTB FOLR2 FOS FOXC1 FOXC2 FOXO3 FOXP1 FOXP3 FSCN1 FSIP1 FST FTO FXN FYN FZD4 GABPA GABRA3 GAD1 GAD2 GAL GALC GALR2 GANAB GAP43 GAPDH GAS6 GATA3 GATD3 GBE1 GC GCA GCG GDF15 GEM GFAP GFI1 GFUS GGCT GGTA1 GH1 GHSR GJA1 GJB1 GJB6 GJC2 GK5 GLA GLDN GLI1 GLIS3 GLO1 GNA11 GNB3 GNE GNG2 GORASP1 GOSR1 GPBAR1 GPC5 GPI GPR151 GPR17 GPR183 GPR3 GPR37 GPR42 GPR65 GPRC6A GPX4 GRAP2 GRIA2 GRIA3 GRIA4 GRIN2B GRM1 GRM3 GRM4 GRM5 GRM7 GRM8 GRN GSDMB GSDMD GSN GSR GSTK1 GSTM1 GSTO1 GSTP1 GSTT1 GTF2B GTF2H4 GTF2I GZMA GZMB GZMK H2AX H6PD HACE1 HAMP HAP1 HAVCR1 HAVCR2 HBB HBD HCAR2 HCCS HCRT HDAC1 HDAC3 HELB HFE HGF HIF1A HLA-A HLA-B HLA-C HLA-DMA HLA-DMB HLA-DOA HLA-DPA1 HLA-DPB1 HLA-DQA1 HLA-DQA2 HLA-DQB1 HLA-DQB2 HLA-DRA HLA-DRB1 HLA-DRB3 HLA-DRB4 HLA-DRB5 HLA-E HLA-F HLA-G HMCES HMGB1 HMGCR HMOX1 HNMT HNRNPA1 HORMAD2 HOXB4 HP HPGDS HPRT1 HPSE HRH1 HRH3 HRH4 HSD17B13 HSD17B6 HSD17B7 HSP90AA1 HSPA14 HSPA1A HSPA1B HSPA1L HSPA2 HSPA4 HSPA5 HSPB1 HSPB6 HSPB8 HSPD1 HTATIP2 ICA1 ICAM1 ICAM5 ICOS ICOSLG IDO1 IDO2 IFI16 IFI30 IFIH1 IFNA1 IFNA13 IFNA17 IFNA2 IFNAR1 IFNAR2 IFNB1 IFNG IFNGR1 IFNGR2 IFNL3 IFNLR1 IFT25 IGF1 IGF1R IGFALS IGFBP1 IGFBP3 IGH IGSF9B IKZF1 IKZF3 IL10 IL10RA IL10RB IL11 IL12A IL12B IL12RB2 IL13 IL15 IL16 IL17A IL17C IL17D IL17F IL17RA IL17RC IL17REL IL18 IL18BP IL18R1 IL1A IL1B IL1RN IL2 IL21 IL21R IL22 IL22RA2 IL23A IL23R IL25 IL27 IL2RA IL2RB IL3 IL32 IL33 IL37 IL4 IL4R IL5 IL5RA IL6 IL6R IL6ST IL7 IL7R IL9 IMMT INAVA INPP4B INS INS-IGF2 INSRR INTS4 IQCB1 IQGAP1 IRAK1 IRF1 IRF5 IRF6 IRF8 IRGM IRS1 ISG20 ISYNA1 ITCH ITGA1 ITGA4 ITGAL ITGAM ITGAX ITGB2 ITLN1 ITPR3 JAG1 JAK1 JAK2 JAK3 JAZF1 KAT5 KAT8 KCNA3 KCNH7 KCNIP1 KCNJ10 KCNK3 KCNK5 KCNMA1 KDM6A KDR KIF1B KIF21B KIF5A KIR2DL1 KIR2DL2 KIR2DL3 KIR2DL4 KIR2DL5A KIR2DL5B KIR2DS1 KIR3DL1 KIR3DL2 KIR3DS1 KL KLC1 KLHL7 KLK10 KLK6 KLKB1 KLRB1 KLRC1 KLRC2 KLRC4-KLRK1 KLRD1 KLRK1 KMT2A KNG1 KRIT1 KRT20 L3MBTL3 LACC1 LAD1 LAG3 LAIR1 LALBA LAMA4 LAMC2 LANCL1 LBP LBR LCN1 LCN2 LDHA LDLR LEP LEPR LGALS1 LGALS3 LGALS8 LGALS9 LGR6 LIF LIG4 LILRA1 LILRA3 LILRB1 LILRB2 LILRB4 LINGO1 LMNA LMNB1 LOC102723407 LOC102723971 LOC102724971 LPA LPAR2 LPAR3 LPL LPP LRCH1 LRP1 LRP2 LRPPRC LRRC34 LRRK2 LTA LY6E MACIR MAG MALT1 MANBA MAP2 MAP3K5 MAP3K7 MAPK1 MAPK14 MAPK8 MAPT MARCHF1 MARK3 MAS1 MASP1 MASP2 MATK MAVS MAZ MB MBD2 MBL2 MBP MBTPS1 MC1R MC4R MCAM MCC MCCD1 MDK MECP2 MEF2B MEFV MERTK METAP2 METTL1 MFAP1 MFN2 MGAT1 MGAT5 MICA MICB MIF MIP MLANA MMEL1 MMP1 MMP12 MMP2 MMP24 MMP25 MMP28 MMP3 MMP7 MMP8 MMP9 MMRN1 MOG MOGAT1 MOK MPHOSPH9 MPO MPP1 MPV17L2 MPZ MRGPRX1 MRGPRX3 MRGPRX4 MRS2 MS4A1 MSC MSN MST1 MST1R MT-ATP6 MT-ATP8 MT-CO2 MT-CYB MT-ND1 MT-ND2 MT-ND5 MT2A MTHFR MTNR1B MTOR MTR MTRR MUC1 MX1 MYCN MYD88 MYDGF MYNN MYO1C MYO9B MYRF MYT1 MZB1 NAA25 NAIP NAT1 NCAM1 NCAN NCF1 NCOA2 NCOA5 NCOA7 NCR1 NDFIP1 NDRG2 NECTIN2 NEFL NEFM NELFE NEURL3 NFASC NFATC2 NFE2L2 NFKB1 NFKB2 NFKBIA NFYA NGF NHS NINJ1 NINJ2 NLRC4 NLRP1 NLRP3 NLRP5 NLRX1 NNT NOD2 NOG NOS1 NOS2 NOS3 NOTCH1 NOTCH2 NOTCH3 NOTCH4 NOX4 NOX5 NPEPPS NPHS1 NPY NQO1 NR0B2 NR1H3 NR1I2 NR3C1 NR3C2 NR4A1 NR4A2 NR4A3 NRG1 NRM NRXN1 NT5E NTF3 NTN1 NXF1 OAS1 OAS3 OASL OCLN OGFOD1 OGG1 OLFM3 OLIG1 OLR1 OMG OPN1MW OPN1MW2 OPN1MW3 OPN1SW OPN4 OSM OSTF1 OTUB1 OTUD3 OXER1 P2RX1 P2RX2 P2RX3 P2RX4 P2RX5 P2RX6 P2RX7 P2RY1 P2RY12 P2RY2 P4HB PADI2 PADI4 PANX1 PARK7 PARP1 PC PCBP1 PCK1 PCSK1 PDCD1 PDCD1LG2 PDE4B PDE7A PDIK1L PDLIM7 PDXP PDZRN4 PECAM1 PER3 PGPEP1 PHB1 PHEX PHGDH PHRF1 PIK3CA PIK3CB PIK3CD PIK3CG PIK3R3 PIK3R4 PINK1 PITPNM2 PKN2 PLA2G1B PLA2G2A PLA2G4A PLA2G6 PLA2G7 PLAAT4 PLAT PLB1 PLD1 PLEK PLEKHG5 PLG PLP1 PLTP PLXNA2 PLXNA3 PMEL PML PMP22 PNMT POLDIP2 POLG POLG2 POLR1D POMC PON1 PON2 POTEM POU2AF1 POU5F1 PPARA PPARG PPARGC1A PPT2 PRB1 PRCC PRCP PRDX2 PRDX3 PRDX5 PRF1 PRKAR1A PRKCA PRKCB PRKCE PRKD2 PRKRA PRL PRLR PRNP PROC PRPF6 PRRC2A PRRT2 PRSS16 PRSS3 PSEN1 PSG2 PSMB6 PSMB9 PSMD10 PSMD12 PSMD4 PSMD7 PSMG4 PSORS1C1 PTAFR PTGER4 PTGES PTGR2 PTGS2 PTH PTHLH PTN PTPA PTPN11 PTPN2 PTPN22 PTPN4 PTPN6 PTPRC PTPRCAP PTPRM PTPRN PTX3 PUS10 PVALB PVR PXK PXT1 QKI QTRT1 RAB32 RAB3GAP1 RAB3GAP2 RAB40B RAB4A RABEPK RABGGTA RABGGTB RAC2 RAF1 RALBP1 RAP1A RARA RASD1 RASGRP1 RASL12 RBM45 RBPJ REG1A REL RELA RELB RELN REN RETN RFX1 RGCC RGMA RGMB RGS1 RGS14 RIC3 RIGI RIOK1 RIPK1 RIPK2 RMDN1 RMDN2 RMDN3 RMI2 RNASE2 RNASEL RNF19A RNF5 RNF6 ROBO3 RORA ROS1 RPA1 RPAP2 RPL5 RPS4X RPS6 RPS6KB1 RPSA RREB1 RRN3 RTN4 RTN4R S100A1 S100A12 S100A8 S100A9 S100B S1PR1 S1PR2 S1PR3 SACS SAE1 SALL1 SARS1 SARS2 SART3 SBNO2 SCN10A SCN8A SDC1 SDF4 SEC14L2 SEC14L3 SELE SELP SELPLG SEMA3A SEMA4A SEMA7A SERPINA1 SERPINA3 SERPINB2 SERPINE1 SERPING1 SGCG SGK1 SGPL1 SGSM3 SH2B3 SH2D2A SH3BP2 SH3GL2 SH3YL1 SHH SHMT1 SIGLEC1 SIL1 SIRPG SIRT1 SIRT2 SIRT3 SKAP2 SKIC2 SLAMF7 SLC11A1 SLC15A2 SLC16A1 SLC16A2 SLC16A3 SLC16A4 SLC1A1 SLC1A2 SLC1A3 SLC1A4 SLC25A14 SLC25A20 SLC25A27 SLC25A36 SLC25A37 SLC25A4 SLC2A4 SLC2A4RG SLC30A3 SLC30A7 SLC40A1 SLC44A2 SLC44A4 SLC52A1 SLC6A4 SLC7A11 SLC9A8 SLC9A9 SLCO6A1 SMAD4 SMAD7 SMPD1 SNAP25 SNCA SNCB SND1 SOAT1 SOCS1 SOCS3 SOD1 SOD2 SORCS3 SORL1 SORT1 SOX10 SOX2 SOX8 SP1 SP140 SP3 SPARCL1 SPAST SPATA2 SPEF2 SPG11 SPHK1 SPHK2 SPP1 SPRED2 SRSF1 SSRP1 SSTR4 ST8SIA1 STAT1 STAT2 STAT3 STAT4 STAT5A STAT5B STAT6 STIM1 STING1 STK11 STK17B STMN1 STX1A SUGP1 SUMF1 SYBU SYN1 SYN3 SYNE1 SYT1 SYT11 SYT14 SYVN1 TAC1 TAC3 TAC4 TAGAP TALDO1 TAP1 TAP2 TBATA TBC1D2 TBX21 TCF19 TCIRG1 TDO2 TEF TET2 TFDP3 TFPI TGFA TGFB1 TGFB2 TGFB3 TGFBR1 TGM2 TGM6 TH THBS1 THEMIS TIGIT TIMELESS TIMMDC1 TIMP1 TIMP2 TIMP3 TKT TLN1 TLR1 TLR2 TLR3 TLR4 TLR7 TLR8 TLR9 TMED5 TMEM119 TMEM39A TMEM74B TMPRSS6 TNF TNFAIP3 TNFRSF10A TNFRSF10B TNFRSF10C TNFRSF10D TNFRSF11A TNFRSF11B TNFRSF12A TNFRSF13C TNFRSF14 TNFRSF17 TNFRSF19 TNFRSF1A TNFRSF1B TNFRSF25 TNFRSF4 TNFRSF6B TNFRSF9 TNFSF10 TNFSF11 TNFSF12 TNFSF12-TNFSF13 TNFSF13 TNFSF13B TNFSF14 TNFSF15 TNFSF9 TNIP1 TNPO2 TNXB TOB1 TOP3A TOR1A TOR2A TP53 TP53BP1 TP63 TP73 TPH2 TPI1 TPMT TPP2 TPRG1L TPSAB1 TPX2 TRA TRAF1 TRAF2 TRAF3 TRAF6 TRAPPC9 TRAT1 TRB TREM2 TRIB2 TRIM22 TRIM5 TRPM2 TRPM4 TRPM7 TRPM8 TRPV1 TSBP1 TSFM TSLP TSPAN31 TSPAN32 TSPAN4 TSPO TTC34 TUBA4A TUG1 TWNK TXN TXN2 TXNIP TXNRD1 TXNRD2 TYK2 TYR TYRO3 TYROBP UBASH3A UBC UBTF UCP2 UHRF1 UNC13D UQCRFS1 USO1 USP16 USP18 VAMP2 VAV1 VAV2 VCAM1 VCL VDR VEGFA VIP VIPR2 VMP1 VPS51 VRK2 WAS WDR11 WFDC2 WHR1 WNK1 WNT3 WT1 WWOX XAF1 XBP1 XIAP XRCC1 XRCC5 YME1L1 YTHDF3 YWHAZ YY1 ZBTB38 ZBTB46 ZC3HAV1 ZEB1 ZFAT ZFP36L1 ZFP90 ZGPAT ZIC1 ZMIZ1 ZNF410 ZNF433 ZNF596

Column: 13040_2024_394_MOESM7_ESM.xlsx-Pernicious_anaemia-Disgenet
Genes (15): ATP4A ATP4B CBLIF FLVCR1 FUT6 GAD2 GAST HLA-A MIF MT3 MTR PTPN22 TCN2 TG TPO

Column: 13040_2024_394_MOESM7_ESM.xlsx-AMD-Therapeutic_Target_Database
Genes (7): CD59 GDF2 NRP1 RPE65 SERPINF1 SRPK1 VEGFA

Column: 13040_2024_394_MOESM7_ESM.xlsx-AMD-Disgenet
Genes (148): ABCA1 ABCA4 ABCG1 ACAD10 ACE ALDH1A2 AMD1 ANGPT2 ANGPTL4 ANXA2 APOE ARHGAP21 ARIH2 ARMS2 ARSF AURKA B3GLCT BMP6 C10orf88 C2 C3 C9 CALCR CALR CCL2 CCR2 CD36 CD93 CETP CFB CFH CFHR5 CFI CHI3L1 CIAO3 CNN2 COL1A2 COL4A3 COL8A1 CRP CRYAB CSF1R CST3 CTNNB1 CX3CR1 CXCL8 CYP21A2 DDIT4 DKK1 EGF EGLN1 ELN ELOVL4 EPO EXOC3L2 EXOC5 FGD6 FGF21 FLT1 FPR1 FSHR FUT6 FZD4 GDF6 GPX3 GREM1 GSTK1 GSTM1 GSTM2 GSTP1 GSTT1 GSTZ1 HPGDS HTRA1 IFNG IGF1 IGFN1 IL1B IL6 ITGAM KCNT2 KDR LHFPL6 LIPC MARK4 MASP2 MCAM MMP1 MMP7 MMP9 MTHFR NAT2 NCAM1 NELFE NOS3 NPLOC4 NR3C2 NRP1 PAEP PBX2 PGF PILRA PLA2G12A PLEK PLEKHA1 PLXNA2 PNPLA2 PON1 PPARA PPARG PSMD4 PTN RAC1 RAD51B RDH5 RORA SERPINF1 SERPING1 SKIC2 SLC16A8 SLC44A4 SLC6A8 SLCO1B1 SLCO6A1 SMAD4 SOD2 SRPK2 SRSF1 SYN3 TEK TGFB1 TGFB2 THY1 TIMP3 TLR3 TMEM97 TNF TNR TOMM40 TRPM3 UNC93B1 VEGFA VEGFB VLDLR VPS51 VWF WHR1 ZFP36

Column: 13040_2024_394_MOESM7_ESM.xlsx-PTSD-Disgenet
Genes (394): ACE ACP3 ACSM3 ACTB ADCY8 ADCYAP1 ADCYAP1R1 ADIPOQ ADIPOR2 ADRA2B ADRB2 AGO2 ALOX12 ALOX15 AMY1A AMY1B AMY1C ANGPT2 ANK3 ANKK1 ANKRD55 APLN APOB APOE ARRB2 ARSD ARSI ASAP1 ASAP2 ATF7IP ATXN2 AVP B3GAT1 BAG3 BAX BCHE BCL2 BCS1L BDNF BECN1 BRCA1 C1QL1 CACNA1C CALM1 CALR CAMK2G CANX CAPS CASP12 CASP9 CAT CAVIN2 CBL CCHCR1 CCK CCL13 CCL16 CCL17 CCL2 CCL3 CCL4 CCL4L1 CCL4L2 CD160 CDK4 CDSN CELA2A CFP CHPT1 CHRNA4 CHRNA5 CHRNB4 CLOCK CNR1 CNTN3 COMT COPE CORT CPAP CPT1B CREB1 CRH CRHR1 CRHR2 CRP CSF3 CSTA CTNNB1 CX3CR1 CYRIB DBH DBT DHDDS DHRS9 DICER1 DLG4 DNASE1L3 DNMT1 DOCK2 DPYD DPYS DRD1 DRD2 DRD3 DRD4 DST DTNBP1 DUSP2 EBPL EDEM1 EGR3 EIF2AK3 ELANE ELK3 ENDOU ENPEP EP300 EPHB2 ERAL1 ERBB4 ERN1 ESR1 ETFA ETV3 EXOSC6 F8 FAAH FABP3 FGF2 FGF9 FGFR3 FKBP4 FKBP5 FLT4 FMN2 FMR1 FST FUS FXYD1 GABRB3 GAD1 GAL GAPDH GC GCLC GDNF GFAP GHRL GHSR GPX1 GRIN2A GRM2 GRM5 GSR GSS GZMB HBEGF HCN1 HCRT HCRTR1 HDAC4 HGS HIF1A HLA-B HLA-C HLA-DPB1 HLA-DQA1 HLA-DQB1 HLA-DRB1 HMOX1 HSP90AA1 HSPA5 HTR1A HTR2A HTR2C HTR3A ICAM1 IDS IFNG IGF1 IGFBP2 IL10 IL12B IL15 IL18 IL1B IL1RN IL2 IL33 IL4 IL6 IMPACT INO80C INSRR IRF6 ITK KL KLF6 KRT7 LEP LHX2 LINC02210-CRHR1 LMNA LPP LRP1 LTBP3 LY6E LYZ MAN2C1 MAOA MAP3K10 MAP3K5 MAPK1 MAPK3 MARCHF11 MBP MCIDAS MDM2 MECP2 MET MFGE8 MOCOS MPI MPST MRPS30 MSTO1 MT-ATP8 MT-CO2 MT-ND5 MTPAP MUC1 MZB1 NARS1 NFATC4 NFKB1 NGF NHS NLGN1 NOL3 NOS1 NOS1AP NOTCH1 NOTCH3 NPPA NPS NPSR1 NPY NR3C1 NR3C2 NRG1 NTF4 NTRK2 OGN OPN1SW OPRK1 OPRL1 OPRM1 OR11L1 OR2L13 OXTR P2RX3 P2RX7 PAG1 PAPOLA PARP1 PCSK9 PDAP1 PDE4A PDIA3 PDSS1 PDZD8 PHLDA2 PKD2L1 PMAIP1 PNN PNOC POMC PON1 POR POTEF PPARA PPM1F PPP1R3B PPP1R3C PRDX1 PRKCA PRKN PRTFDC1 PSD PSMG1 PTGDS PTGS2 PTPN4 PTS REG3A REM1 REN RGS2 RIN1 RMDN1 RMDN2 RMDN3 RORA RPS19 RPS6 RRS1 RTN4 S100A10 SCGB1A1 SCLY SELENBP1 SEPHS1 SET SETD2 SGK1 SHANK1 SHBG SIGMAR1 SIRT1 SKA2 SLC18A2 SLC1A1 SLC22A3 SLC26A4 SLC2A1 SLC6A1 SLC6A3 SLC6A4 SMARCAD1 SMCP SMS SMUG1 SNAP25 SNCA SNRPD1 SOD1 SPNS1 SRD5A2 SRM SRPX SRR SRSF8 STAT3 STAT5B STIM1 STMN1 SYBU SYNM TAC1 TACR1 TAL1 TBC1D2 TBX21 TBX4 TBXAS1 TDO2 TEC TERT TH TIA1 TLE2 TLL1 TLR4 TLR8 TNF TNFRSF10C TNFRSF1A TP53 TP63 TP73 TPH1 TPH2 TRIT1 TSC22D3 TSPO TUSC2 TYRO3 UGCG VCAM1 VDR VIP VIPR2 VPS51 WASF1 WASF2 WDHD1 WFS1 WWC1 XIAP YY1 ZBP1 ZC4H2 ZCCHC10 ZFP57
